Paper: PMC10349716
Gene lists read by software from the paper's tables and supplementary files (Rummagene). Names were converted to human gene symbols, whatever the organism studied; row order is not kept.

Column: 432_2022_4475_MOESM2_ESM.xlsx-Sheet1-LNCaP_cell_line
Caption: Supplementary file2 (XLSX 15 KB)
Genes (78): DAG1 MICU2 NOP2 EXOC1 ZKSCAN1 ESRRA CCDC127 TNPO2 LMNA THRAP3 ITCH BCKDHA VPS53 INTS3 ORMDL3 FASTKD2 NDUFB5 DYNLT1 DDX54 ZCCHC10 H3-7 GGCX BTBD6 DCD RAB29 COL1A1 TMEM214 AP1M2 RNF7 EIF5B MAP4K4 TENM2 ALG6 COBLL1 PPIH RFC4 TOMM34 RPP30 ASS1 RPL11 NFYB TIMM17A MMAB ZFPL1 CD276 U2AF2 PPME1 MRPL14 MRPL3 MICA DRAP1 FMNL2 SRD5A3 SEC16A LMBRD2 MT-CO1 TJP1 DGKE SKIC8 GEMIN5 ARFGAP3 ATF7IP FIP1L1 KPNA1 SAE1 LTV1 DNAJC30 ZNF384 SLC30A5 CPD HNRNPU NOL9 EHMT2 VKORC1 MPV17L2 MRPL30 HMGCS2 ZZZ3

Column: 432_2022_4475_MOESM2_ESM.xlsx-Sheet1-LN95_cell_line
Caption: Supplementary file2 (XLSX 15 KB)
Genes (182): MCM6 RHOC PREX1 BLVRA MEAK7 AKT1 ATP2B4 ARL6IP5 RTN4R PTGR3 CUX1 HTATSF1 U2SURP SNX2 TUSC3 LEMD3 CIT AKAP1 ANP32E PPME1 TMX1 CBX3 SLC25A20 ATXN2 PHF21A FDX1 LAMP2 UFSP2 DDX54 BRD10 GPD2 PCYOX1 TMEM205 PAPOLA HSD17B8 PSMD7 NAA15 PRDX5 HCCS CCNT1 PSAT1 RAB12 UBE2G1 SERINC1 MAPRE1 CYB5R1 SNRNP40 MAT2B MORF4L1 MED16 SRP54 ATPAF2 SMC1A VPS35 LSM8 PPIC ATXN1L NARS2 VPS29 TSEN34 ANKRD28 NSUN2 MRPS11 ODR4 STIP1 PPA2 SYNE3 RIDA PPP3CA RBX1 GSS GET4 HSD17B11 RPL11 PTK7 MT-ND5 CYB5B GPT2 DDX19A RAD23B PEBP1 SUCLA2 SUPT5H GAA PATZ1 SMARCB1 ASS1 ADAM15 FAH AKR1A1 GYS1 SUB1 PPM1G ZNF446 TMEM214 ACAA2 IRF2BPL OGA SERPINB6 GET3 ZNF317 CPD MYDGF LMAN2 CTH NUP43 UBA1 PPP1R8 LTA4H GM2A ETFDH PRPS2 COPE HM13 CDK9 HIVEP1 TRAPPC5 GRHL2 MFN2 KDM6A BCAT2 PNP APEX1 WDR5 DPP3 VAMP3 ASNS MAN2A1 HIVEP2 DHX29 EIF6 LRRN1 PGRMC2 KRT9 SMARCC1 MAPK15 TIPRL CBS HCFC1 FOXA1 LASP1 DAPK1 RTN1 BMS1 TRAPPC4 PELP1 UCHL5 GCLM SIX4 TXNL1 AP1M1 CLPTM1L GBE1 MCM4 CLASP1 NOP14 SLC25A40 MRPL49 GGH ANXA4 LYZ CNOT11 PLA2G2A COPS4 REXO2 RREB1 MCRS1 STBD1 IMPDH1 IRF2BP2 UBN2 NSUN5 CPT2 PGM2 FAM162A GDI1 HSPE1 BNIP3 PSMG2 UAP1 GPKOW BRIX1
